Gene lists read by software from the paper's tables and supplementary files (Rummagene). Names were converted to human gene symbols, whatever the organism studied; row order is not kept.

Genes (16): ERBB2, EPHA2, IGF1R, MET, KIT, FGFR1, TEK, INSR, FGFR3, FLT3, RET, FGFR2, AXL, EGFR, CSF1R, NTRK2
Column: DataSheet_1.docx-3-Sample_ID_by_the_provider; DataSheet_1.docx-4-Sample_ID_by_the_provider; DataSheet_1.docx-5-Sample_ID_by_the_provider
Caption: 85 years, and their body mass index (BMI) varied from 21.6 to 36.3 kg/m2. **Table S1**  Click here for additional data file

Genes (39): SLC22A7, ABCC3, UGT1A9, CYP2C18, CYP2B6, CYP2J2, ABCG2, CYP2C19, ABCB11, CYP1A2, UGT2B11, UGT2B4, CYP3A5, SLC51B, SLC10A1, UGT2B15, CYP2C8, CYP4F2, SLC47A1, UGT1A6, ABCC4, CYP2A6, SLC51A, SLCO1B1, SLCO2B1, UGT2B7, CYP2E1, UGT1A1, SLCO1B3, CYP2C9, SLC15A1, SLC10A2, SLCO1A2, UGT1A3, CYP2D6, ABCB4, SLC22A9, CYP3A7, CYP3A4
Column: DataSheet_1.docx-6-
Caption: 85 years, and their body mass index (BMI) varied from 21.6 to 36.3 kg/m2. **Table S1**  Click here for additional data file

Paper: PMC9986493
